Source: Rummagene, which extracts columns of genes from supplementary tables. Genes are given as human symbols even where the study used another organism, and not in the table's order.

Genes (6): MAPK8, NIPA2, TUG1, KIF2A, TET2, OSMR
Column: jir-16-6003.nxml--Regulators
Caption: Here we summarize a variety of molecules that regulate autophagy in OBs and OCs (**Table 1**)  Regulatory Molecules of Autophagy in Osteoblast and OsteoclastOSMRTUG1NIPA2c-FosKIF2JNK1TET2P2X7RTRPV4↓

Paper: PMC10714976
